Paper: PMC10566087
Gene lists read by software from the paper's tables and supplementary files (Rummagene). Names were converted to human gene symbols, whatever the organism studied; row order is not kept.

Column: 12905_2023_2668_MOESM4_ESM.docx-0-mRNA; 12905_2023_2668_MOESM3_ESM.xlsx-Sheet1-Table_S3_List_of_TF_of_mRNA_TF_network
Caption: network of 10 NRDEGs (C7, HOOK1, PKP3, AHR, TUFM, GJB1, GSN, MYO6, CLEC7A, and CD7**4**)  Additional file 4: Table S4. List of drugs of mRNA–drug network
Genes (10): AHR, GSN, MYO6, GJB1, CLEC7A, PKP3, C7, HOOK1, TUFM, CD74

Column: 12905_2023_2668_MOESM1_ESM.xlsx-Sheet1-Table_S1_List_of_necroptosis-related_genes
Caption: The GeneCards database [**1**]  Additional file 1: Table S1. List of necroptosis-related genes
Genes (617): ZSCAN20, HMGB1, CALM1, SKP2, SLC25A6, HSPA1A, PIKFYVE, FLOT2, COPA, MAP3K7, UTP11, TNNT2, TRA2B, RPS20, ATP2A1, HOOK1, GLTP, RBM14-RBM4, TNFSF12, ERH, RANBP2, RPL9, KRT5, TGFBR1, FLII, NAT2, NUCLEOLIN, TANK, AP2B1, FADD, S100A10, PDLIM7, HNRNPU, CPSF2, MYH9, RARG, PRKN, TMEM44, PCBP1, SMN2, PADI4, MLKL, FLNC, AGFG1, NOD2, METTL3, HSP90AA1, PLEC, PREB, CCT6A, KRT8, HNRNPA1, ZAN, CPSF3, CCL2, AIFM2, FAS, SLC25A5, HSPD1, RPL4, HSP90AB1, HELQ, RBCK1, IRAK1, BRAF, AIM2, CAPN7, LACTB, EPAS1, SRSF7, MIF, CDC7, SPATA2, KRT9, MYL6B, GSDME, VBP1, BAP1, CD74, NFKBIA, PRKAA2, KRT10, SNCA, PITPNA, CXCL1, RPS25, SRP14, RPS16, TNIP2, CARD6, UBAP2, CD40LG, GJB1, H2BC12, BMI1, IGF2BP3, WDR77, KRT19, MAPK8, GSDMD, NRIP1, EEF2, GOSR1, ZNF146, DCD, RCC2, OTULIN, PCM1, RCN1, IL37, RPL15, CD274, AVEN, JAK1, SRRM2, FAF2, DRD2, TAB2, SMN1, RPL13, FASLG, EIF4EBP1, LARP1, RAI14, STAT3, AKNA, SSBP1, KCTD5, RPL7A, KIF11, MERTK, KRT14, PAWR, LGALS3, RPLP1, RBMX, SP1, SRSF1, IDO1, UBC, TRAF3, MEFV, YTHDC1, HNRNPL, RPLP2, TPM3, TPM4, PPP1R12C, COXFA4, SERTAD1, PABPN1, RPL22, AURKA, CASP6, CALML5, PPP1CB, TWF1, PPM1B, ZC3HAV1, PRDX1, CFLAR, APC, LITAF, STK38, DYNLL1, DNAJA2, C20orf204, RPS3, HEMGN, HMOX1, MGA, ZFP36, FAP, BNIP3, TYRO3, TNF, SCYL2, G6PD, KRT6A, SF1, CAPZA1, PPP1R3G, FNDC5, TRAF6, RPL35, SLC30A9, YWHAG, GJA1, RPL29, FIP1L1, RPL39, PSMA3, THRAP3, AFP, SRSF4, CCT3, RPL12, SNRPF, SIRT3, AIFM1, LEF1, XBP1, GCC2, KL, ADRM1, TRPC6, AMBRA1, DDX3X, MAPK3, SLC25A37, BRD4, SERBP1, MYL6, ESR2, KRT7, EGR1, APOOL, KRT18, EIF2A, UGDH, TAB3, TCOF1, RPS17, ZKSCAN4, HGF, NGFR, HNRNPM, PDIA6, AP2S1, CALM3, ARHGEF2, MAP1LC3A, TNFRSF1B, PARK7, ZBP1, ATP5F1C, TUBA1C, PTGES3, AHSG, MVP, RIPK3, FLOT1, CAD, SIRT5, XRN2, OBI1, BID, NME8, IDH1, RPS29, TPM1, IRF3, GBE1, MLF2, SEC16A, TNRC6B, CTSD, BBC3, CASP1, MYH14, RPS12, C9, DSTYK, PYGM, PGAM5, TRADD, IFNG, LRRC59, CDK9, PRKAA1, HNRNPF, OTUD4, TPM2, ID1, SGK1, PSMC4, XIAP, IFNB1, FNDC4, MYO6, PANX1, RPL13A, OGT, PAK1, SIRT2, SHARPIN, SVIL, H1-2, VIL1, C7, DIRAS3, ITPK1, TRAFD1, ALYREF, RPS6, CTSH, RNGTT, SLC16A1, LIMCH1, MYL12A, CALU, HSPA4, RPL28, NFKB1, IDH2, TXN, TARDBP, ATAD3A, TRIM24, RIOK1, FUS, SLC25A10, FLT3, TNFAIP3, NOX4, IL1A, BAX, KRT2, KIAA1191, KHDRBS1, STING1, EMD, RPL23A, EIF4B, UVRAG, GTF3C3, SIRT6, MYC, RBM25, NSUN2, LRP1, RPS27L, TP53I3, CCNT1, MPP1, DDX5, TXNIP, NFAT5, SRSF10, PRPS1, TNFSF10, SRSF6, PKP2, NQO1, CLINT1, HSPA5, IQSEC1, XRCC5, TRIM28, TICAM1, CERK, BCL2, S100A4, ESYT2, BIRC3, H1-10, CTAG2, TRAF2, FMR1, RHOXF2, STUB1, RPL3, SNRPE, ACHE, RPS18, PRSS1, PDIA4, FKBP1A, RPS10, XRCC6, TAB1, CXCL5, TUBA4A, TUBB4A, TLE6, PARP1, CHUK, KLHDC10, GPX4, IKBKG, G3BP2, IKBKE, GSN, ZNF217, PTEN, TMOD3, USP22, TLR3, HIF1A, ATXN2L, TNIP3, GOLGA3, LZTS3, AFG3L2, CTSB, EIF2AK3, BAG2, RIGI, NFS1, TET2, PNN, PDCD6IP, CHTOP, AGO2, SLC25A1, BECN1, ACTB, ZNF24, MIB2, CHMP4B, RPL34, UBL4A, DIABLO, RPS27, BDNF, KLF6, KRT86, RPL7, CEP44, MAPKAPK2, HSPA8, PINK1, CEP170, PFKL, CADM1, FASN, CYP3A4, TUFM, HSPA9, PLEKHA5, IL4, TNIP1, TUBA1B, TRPM7, MYO1B, CHMP1A, COPB2, YWHAE, NLRP3, SFPQ, CDC37, MKRN1, PELI1, CCT8, TNFRSF25, IPMK, MYO5A, RPL11, ASIC1, RPS23, YBX1, IGF2BP1, RPL23, PALMD, PKM, MMP13, CHL1, RPS14, DDX17, WRNIP1, TIMM50, ATF4, SLC39A7, PKP3, VIM, PGLYRP1, TSC2, MYO1C, IVNS1ABP, NUDT21, SOAT1, TRA2A, LTBP1, HNRNPA2B1, BCLAF1, MRPS12, SQSTM1, VDAC2, CTSL, TLR4, HNRNPH3, RALBP1, ZNF391, CTSS, UCHL1, BANF1, CUL4A, COPS2, RPS19, IKBKB, ELP1, TNFRSF1A, RELA, PRPF8, ACTC1, RPL38, LAMP2, MPRIP, DNM1L, SRSF9, ADAMTSL4, ACVR1B, RNF31, TP53, PYCARD, KRT16, AURKC, RPL5, H1-5, CASP10, TRIP6, C6, RPL26, RPS13, KRT1, TANC2, TP63, SLC25A13, CRTAM, TCP1, HTRA2, GSK3A, TNFRSF10A, CDC42BPG, SOX17, DPEP1, NPM1, CLTC, HNRNPH1, HSPA1B, CDKN2A, PTPN6, HPRT1, BIRC2, OPTN, NFE2L2, CCT5, TRAF5, EZH2, CASP2, BUB1B, PNKD, EEF1A1, RPS26, TNFRSF8, TMEM263, PABPC1, UBE2D3, XRCC1, FPR1, ZNF7, ULK1, UBR2, RPS8, MYO1D, GNLY, DAPK1, MAPK1, SFTPA1, RPS4X, MTOR, SP6, RPS24, RPL27, RPL6, AHR, NUP214, MAIP1, ELAVL1, CNBP, DNAJA1, ATG5, SRSF3, RBM14, SRC, TBK1, RIPK1, SACK1D, RIPK2, MAP1B, BCL2L1, TUBB4B, S100A6, PLK1, VCP, TNFRSF10B, RPL10A, CASP8, CYLD, CPSF6, SYNCRIP, HRNR, CLEC7A, MYCBP, ANXA1, EGFR, POF1B, TNFRSF21, LRRFIP2, TUBB6, RFWD3, AKAP8L, GSK3B, IL24, C5, CBL, PRPF40A, AXL, HSPBAP1, CALM2, RPL17, UHRF1, RB1, MAPK14, LGALS1, UBE2L3, H2AC12

Column: 12905_2023_2668_MOESM2_ESM.docx-0-mRNA
Caption: key genes (C7, HOOK1, PKP3, AHR, TUFM, GJB1, GSN, MYO6, CLEC7A, and CD74) and **2**  Additional file 2: Table S2. List of miRNA of mRNA–miRNA network
Genes (6): MYO6, AHR, C7, HOOK1, CD74, GSN

Column: 12905_2023_2668_MOESM3_ESM.xlsx-Sheet1-Unnamed_1
Caption: used as the standard to construct a PPI network of 10 NRDEGs (C7, HOOK1, PKP**3**)  Additional file 3: Table S3. List of TF of mRNA–TF network
Genes (101): BCL11A, ATF3, TP63, ZNF12, SP4, MEF2A, NFIC, GMEB2, THAP11, IRF4, ELF1, SPIB, BCL6, USF1, NANOG, MYOD1, KLF5, SNAI2, NFYA, ZNF384, GATA1, TBP, ELK1, BATF, FOXP2, RCOR1, NRF1, AR, ESR1, ZBTB7A, PGR, SPI1, MAFF, ETS1, PAX5, GATA4, RELA, BARHL1, MTA3, TP53, TF, FOXA1, EGR1, MAF, E2F6, STAT3, OTX2, CEBPB, E2F1, VDR, BACH2, NFYB, FOS, MYC, ZEB1, ERG, KLF4, MXI1, JUND, CDX2, CREB1, SP1, E2F4, FOXD2, SPDEF, KDM5B, FOSL2, GATA3, YY1, ETV1, FOXA2, PBX3, NCOR1, SP2, GMEB1, POU5F1, MAX, GATA2, ATF2, ZFP42, KLF9, PRDM1, FOSL1, TCF12, GABPA, ELK4, NKX2-1, MAFK, HNF4A, ESR2, E2F7, USF2, CTCF, STAT5A, RUNX3, BHLHE40, GATA6, THAP1, JUN, ELK3, RUNX1
